Paper: PMC11837137
Gene lists read by software from the paper's tables and supplementary files (Rummagene). Names were converted to human gene symbols, whatever the organism studied; row order is not kept.

Column: sj-docx-1-ini-10.1177_17534259251322589.docx-1-Gene
Genes (20): AKT1, DIO1, DIO2, DIO3, FBXO32, FOXO1, FOXO4, GPX1, GPX2, GPX3, IL6, MSRB1, SELENOI, SELENON, SELENOO, SELENOP, SELENOS, SEPHS2, TXNRD1, TXNRD2
